Paper: PMC10166975
Source: Rummagene, which extracts columns of genes from supplementary tables. Genes are given as human symbols even where the study used another organism, and not in the table's order.

Column: CAM4-12-9156-s001.docx-0-Table_S1_15_gene_muation_panel_for_targeted_test
Caption: High‐throughput sequencing of gene mutations was performed using a 15‐ or 34‐gene panel (Tables **S1**)  Appendix S1  Click here for additional data file
Genes (15): ASXL1 TP53 IDH2 DNMT3A PHF6 WT1 CEBPA NRAS IDH1 KIT TET2 NPM1 FLT3 RUNX1 EZH2

Column: CAM4-12-9156-s001.docx-1-Table_S2_34_gene_muation_panel_for_targeted_test
Caption: High‐throughput sequencing of gene mutations was performed using a 15‐ or 34‐gene panel (Tables **S1**)  Appendix S1  Click here for additional data file
Genes (34): ZRSR2 CALR PIGA WT1 ETV6 BCOR U2AF1 MPL NF1 ASXL1 TP53 KIT CBL JAK2 DNMT3A NPM1 TET2 ETNK1 FLT3 BCORL1 SETBP1 EZH2 CEBPA PTPN11 STAG2 KRAS NRAS RUNX1 SRSF2 PHF6 SF3B1 IDH2 CSF3R IDH1

Column: CAM4-12-9156-s001.docx-4-Table_S5_Targeted_Genes_Interrogated_by_OncoHeme_Next-Generation_Sequencing
Caption: High‐throughput sequencing of gene mutations was performed using a 15‐ or 34‐gene panel (Tables **S1**)  Appendix S1  Click here for additional data file
Genes (40): ZRSR2 TET2 PHF6 ETNK1 IDH2 TP53 SF3B1 U2AF1 SRSF2 CALR ETV6 KIT CEBPA DNMT3A STAG2 SRP72 BCOR GATA1 EZH2 KRAS DDX41 SMC3 SETBP1 MPL PTPN11 RUNX1 ANKRD26 CBL JAK2 FLT3 NPM1 TERT ELANE IDH1 RAD21 ASXL1 NRAS GATA2 WT1 CSF3R
